Gene lists read by software from the paper's tables and supplementary files (Rummagene). Names were converted to human gene symbols, whatever the organism studied; row order is not kept.

Genes (6): BAG6, C6orf47, CLIC1, GPANK1, MSH5, PRB3
Column: pone.0240373.s004.docx-0-Group; pone.0240373.s004.docx-1-Group; pone.0240373.s004.docx-2-Group
Caption: Workshop data.(DOCX)  Click here for additional data file

Paper: PMC7544048
